Paper: PMC4949442
Gene lists read by software from the paper's tables and supplementary files (Rummagene). Names were converted to human gene symbols, whatever the organism studied; row order is not kept.

Column: srep29858-s1.doc-2-Gene
Caption: Supplementary Information
Genes (5): MMP14 MMP2 MMP9 TIMP1 TIMP2
